Paper: PMC4475240
Gene lists read by software from the paper's tables and supplementary files (Rummagene). Names were converted to human gene symbols, whatever the organism studied; row order is not kept.

Column: 414_2014_1129_MOESM1_ESM.docx-1-SUPPLEMENTAL_TABLE_2_TRANSCRIPTIONAL_AND_POST-TRANSCRIPTIONAL_GENE_CANDIDATES
Caption: The **1**  (DOCX 36 kb)
Genes (14): ARPC5 BCAT1 CASP3 FOSB GADD45B GFAP GRIA3 HSD11B1 HSPA12B IL6 NTRK2 PRPH RGS6 S100B
